Paper: PMC10709143 (part 2 of 2)
Source: Rummagene, which extracts columns of genes from supplementary tables. Genes are given as human symbols even where the study used another organism, and not in the table's order.

Column: 41556_2023_1271_MOESM6_ESM.xls-Up_in_ACTC1-Target_name
Caption: and segmentation on PAX7 cells and ACTC1+ and ACTC1− myofibres (Supplementary Tables 3 and **4**)  Differential gene expression used to generate volcano plot in Fig. 6c. Tabs 1–3 show genes upregulated in ACTC1+ and ACTC1− foetal myofibres, P < 0.05
Genes (182): ABCF1 ACAP3 ACKR3 ACTC1 ADAMTS1 ADRM1 AEBP2 ALDH9A1 ANKRD13A ANTXR1 APP ARVCF ATP5PD ATXN2L BIN1 C11orf24 CA3 CAMK2D CASQ2 CCDC51 CCDC8 CCN2 CCSER2 CCT5 CDK1 CDKN1A CLDND1 CNN3 COMT CR1L CTRC CUX1 CYB561D1 CYB5A DGLUCY DIAPH1 DNAJC7 DPH1 DRC9 ECHS1 ECM2 EIF3L ELN EXOC5 FAM171A1 FAT3 FBXL3 FILIP1 FOXO3 GABARAPL2 GNB2 GPX1 GRINA H3-3A HBP1 HEBP2 HECA HIF1A HMGN1 HS6ST1 HSF2 HSPA13 HSPB8 IL32 JPH1 JTB KAZALD1 KCTD18 KDM3B KIDINS220 KLF5 KRT31 LGALS3 LIMCH1 LMBR1 LRRFIP1 LSM14A MACF1 MAMSTR MAP3K7CL MAPT MDM2 MKRN1 MTREX MXRA8 MYH10 MYH14 MYH3 MYH8 MYL6B MYOG NES NHSL2 NOMO3 NPNT NUTF2 OAZ1 OR10A4 OR4D5 PALLD PARD3 PDLIM3 PDLIM4 PEG10 PID1 PKD1 POLR2A PPDPF PPP2R2D PPP2R3A PRDX6 PRMT7 PROK1 PRR14 PRRX1 PRSS23 PTPMT1 RACK1 RAMP2 RAP2A RAPSN RBP1 RCOR3 REEP1 RNF115 RNF123 RNF181 RNF38 RPL12 RPS5 S100A13 SAP18 SAT1 SBDS SCD SETD7 SH3GLB2 SH3TC1 SHFL SPATS2L SPG11 SPRY4 SPTB SRPK3 STARD7 STAT3 STIP1 STK32A STX12 SYNPO2L SYT16 TACC2 TCEAL7 TCF12 TFDP1 TGFB2 TGFB3 THBS4 TMEM140 TMOD1 TNNT2 TNRC6C TRPM5 TTC9 TXNDC9 UBB UBE2D3 UBE2H UBE2L6 UNC45B USO1 VPS53 WBP4 WDPCP WDR49 YPEL5 ZBTB47 ZC3H11A ZCCHC4 ZDHHC18 ZMIZ2 ZNF428

Column: 41556_2023_1271_MOESM6_ESM.xls-Up_in_ACTC1--Target_name
Genes (130): ACACB ACO2 ACTA1 ALDH1B1 ALDOA AP2S1 APOLD1 ARHGAP29 ARHGDIB ARL6IP6 ATP1B1 ATP2A1 ATP5F1A ATP5MC3 ATP5PB ATP5PF ATP6V0B BASP1 BCL9L BSG C19orf44 C1QBP C7orf33 CCDC106 CHCHD3 CKM CKMT2 CMA1 COQ10A COX5A COX7A2L CYC1 CYCS DCAF8 DISC1 DTNB DUSP3 EGFL7 ENO3 FAM149A FBXO32 FDX1 FHL3 FTH1 GARIN5B GNAI2 GOT2 HYAL3 INTS11 ITPRID2 KCNJ5 LAYN LDHA LGALS14 LRRC2 LRRC73 MAGI1 MAP2K3 MAP3K12 MAPKAPK3 MBNL2 MDH1 MED13 MFN2 MIDEAS MLEC MPC2 MRPS18B MTUS1 MYSM1 NAB1 NDUFB11 NDUFB9 NDUFV1 NDUFV2 NOL3 NOTCH1 NSD2 NTMT1 NUCKS1 NXF1 PDHA1 PDRG1 PFKM PGAM2 PKHD1 PKMYT1 PPM1A PRKAG2 PSMB7 RBM42 RFXAP RGS16 RIMOC1 RPS15 RPS6KB1 SARS1 SCNN1G SERPINB3 SLC11A2 SLC16A1 SMC5 SMTNL1 SNX9 SPATA20 SRSF3 SYCE1 SYPL2 TC2N TEAD1 TMED10 TMED5 TMEM50B TMEM8B TMSB10 TNFAIP1 TOM1L2 TPM2 TTC3 TXNDC5 UGP2 UQCR11 VDAC1 XPNPEP1 ZFAND2B ZNF117 ZNF121 ZNF226 ZNF28 ZNF761

Column: 41556_2023_1271_MOESM7_ESM.xls-PAX7_Re-injury-Target_name
Caption: and collected for sequencing (N = 44 ROIs, Extended Data Fig. 10, deposited as GSE24387**5**)  Differential gene expression used to generate volcano plot in Fig. 6d. Tabs 1–3 show genes upregulated in specific foetal PAX7 SMCs after injury or 4 months without an injury, P < 0.05
Genes (375): AAMP ACIN1 ACSF2 ACY1 ADAM10 ADAM9 ADPRHL1 AGAP1 AHSA1 ANGEL1 ANKRD13A ANXA1 ANXA7 APLN APP ARF5 ARHGAP18 ARL6IP5 ARVCF ASPN ATP1B4 ATP5IF1 ATP5MC2 ATP5MF ATP5PF ATP5PO BAHCC1 BCL3 BCL6B BIRC5 BMPR2 BRD9 BTBD6 CA3 CANX CCDC124 CCDC166 CCNY CD226 CD63 CDKN1C CDKN2D CDKN3 CELF6 CERK CHD3 CKMT2 CLCN2 CLEC3B CLSTN2 CLVS1 CMA1 COL12A1 COL1A2 COL27A1 COL5A1 COP1 COPRS COX7A2L CR1L CSNK2A2IP CTC1 CUTC CXXC5 CYSTM1 DCAF6 DDX47 DDX5 DECR1 DHPS DHRS1 DIAPH2 DIPK2B DNAJC30 DNAJC8 DONSON DPY19L4 DVL3 EFEMP2 EMILIN1 ERCC1 ERGIC1 ESYT1 ETS2 EXOSC10 FABP3 FAM193A FBXW4 FGD1 FGFR1 FKBP10 FN1 FNBP1 FUS FXR2 GABRR2 GALNT10 GALNT17 GANAB GBF1 GIT2 GLCCI1 GLTP GLYAT GOLIM4 GPBP1L1 GPD1 GPI GPKOW GPR108 GSE1 GTF3C5 GTPBP4 H2BC9 HADHA HES1 HLA-C HNRNPA1 HNRNPA3 HNRNPUL2 HSF2 HTATSF1 HTRA1 ID3 IER5 IKZF5 IL6ST IPO7 IQCC ITGB1 ITGB4 ITPR3 JPH1 JTB JUND JUP KCNA7 KCNC1 KCNH3 KCNJ2 KDM4B LAIR2 LAMC1 LATS2 LAYN LCT LDHC LGALS14 LGALS3 LGI3 LMF2 LMNA LMNB1 LPAR6 LRRC52 LSM14A LTBP4 LZTS2 MAGEA10 MAGED2 MAGEF1 MAP2K7 MAP4 MARK2 MB MBD6 MCM5 MDFI MDM4 MEGF10 MIDN MLLT6 MMP14 MMP2 MRPL51 MXD4 MYL12A MYL2 MYOM3 NASP NAXE NCKAP1 NCOR1 NDUFA13 NDUFAF3 NF1 NFE2L1 NHLH2 NID1 NKG7 NOA1 NOS3 NOTCH2 NOTCH4 NPDC1 NPLOC4 NR0B2 NUCB1 OAT OAZ2 OBSL1 OLFML3 OPALIN OR4A47 OR4L1 OS9 PA2G4 PAFAH1B2 PAIP2 PALLD PARVB PBX1 PCNP PCSK6 PELI3 PGK1 PHF14 PIK3C2A PLIN2 PLN PLPP7 PLXNB3 POLR1B PPP1CB PPP1R13B PPP2R1B PPP2R5C PPP3R1 PPP6C PPT2 PRKAA2 PRKAB2 PRKAG2 PRKAR1A PROX1 PRP4K PRPF19 PRPF8 PRR12 PSMB3 PSMD2 PSMG2 PTMA R3HDM2 RAB3GAP1 RAPSN RASA4 RASSF1 RBM39 RBMXL1 RDX RFTN1 RGMA RHEB RHOB RIN3 RNF122 RNF167 RNF38 RPL23 RPL9 RPS21 RPS23 RTN4RL2 S100A13 SAAL1 SBF1 SCAF1 SCAMP2 SCARB2 SELENOF SEPTIN5 SERPINF1 SERTAD2 SFPQ SFXN3 SH3KBP1 SH3PXD2B SIRT2 SKIC3 SLC12A2 SLC25A5 SLC27A4 SLC3A2 SLC4A2 SLMAP SLN SMAD2 SMAD7 SMARCA5 SMTNL1 SNAPIN SNRPD3 SNX17 SOX4 SPOCK3 SPRY2 SPRY4 SRGAP1 SRPK3 SRSF2 SRSF5 SSTR5 SSUH2 STMN1 STX4 SULT1C4 SYCE1 TACC3 TAF15 TAS2R16 TBC1D25 TCF7L1 THAP4 TIMP1 TIMP3 TLN1 TM9SF2 TM9SF3 TMEM214 TMEM74B TMTC4 TMX4 TNNT1 TNRC6A TOMM40L TPM3 TRIM66 TSC22D1 TSC22D4 TSFM TSHB TSPAN13 TTC17 TTLL11 TUFM TUSC2 TXNDC5 TXNL4A UBE2A UBE2E3 UBE2N UBE2Q1 UBXN4 UCP2 UPK3BL1 UQCC5 USP22 UTP3 VPS45 VPS4A WEE1 WIPF1 WNT10A WNT5B XIRP2 XPNPEP1 YIPF1 YPEL5 YTHDC1 ZC3H14 ZCCHC4 ZDHHC8 ZFP36L2 ZNF197 ZNF266 ZNF354B ZNF500 ZNF576 ZNF587 ZNF691 ZNF708 ZNF76 ZNFX1 ZSWIM8

Column: 41556_2023_1271_MOESM7_ESM.xls-PAX7_No-injury-Target_name
Genes (43): ADCY4 AFF4 AGBL5 ALDOA AP2A1 ARHGEF17 ATP2A1 CALM3 CDK3 CHKB CNTFR CRLS1 CTTN CXXC1 DGKZ DHRSX EIF4A2 FUBP3 HPRT1 KLF2 KRTAP10-10 LONP2 MAP3K13 NIPSNAP2 OBSCN PDE9A PDLIM4 PFKM PKP1 PPP1R12B RASIP1 SKIC2 SLC35D2 SPTY2D1 STMN4 TM2D3 TMA7 TNNC2 TSPYL1 ZNF250 ZNF83 ZNHIT1 ZSCAN18

Column: 41556_2023_1271_MOESM10_ESM.xls-Up_hPSC_Myofibers-Target_name
Caption: DAG1, ITGA7 and CD44 on the hPSC PAX7+ SMPCs (Fig. 7e and Supplementary Table **8**)  Differential gene expression used to generate volcano plot in Fig. 7d. Tabs 1–3 show genes upregulated in PAX7+ hPSC SMPCs compared with hPSC myofibres, P < 0.05
Genes (1879): ABCB10 ABCB8 ABCD1 ABHD1 ABHD17B ABHD2 ABHD8 ABI1 ABR ABRAXAS2 ABTB2 ACACB ACADVL ACAT1 ACBD5 ACBD6 ACO2 ACR ACSS1 ACTA1 ACTN2 ACTN3 ACTR3 ACTRT3 ACVR1 ADAM12 ADAM7 ADAMTS20 ADAMTS3 ADAMTS5 ADAMTS6 ADAP1 ADARB2 ADAT1 ADCY8 ADGB ADGRA1 ADGRA3 ADGRF1 ADGRG4 ADGRL2 ADM ADNP2 ADRM1 ADSL AFAP1L1 AFF1 AFG3L2 AFTPH AGL AGPS AHSG AK1 AK4 AK7 AKAP6 AKAP8L AKIRIN1 ALB ALDH3A2 ALDH3B2 ALG10B ALOX12 ALOX5AP ALPK3 AMELX AMMECR1L AMOT ANAPC15 ANK2 ANK3 ANKLE2 ANKRD17 ANKRD28 ANKRD31 ANKRD34B ANKRD36B ANKRD42 ANKRD46 ANKRD65 ANKS1B ANO1 ANO2 ANXA10 ANXA11 ANXA6 AOC1 AP3S1 APAF1 APBA3 APBB2 APCDD1 APOBEC3G ARAF ARAP2 ARHGAP10 ARHGAP21 ARHGEF38 ARIH1 ARK2N ARL10 ARL11 ARL16 ARL4D ARL5C ARL6IP6 ARMC5 ARMC7 ARMC9 ARMCX1 ARMS2 ARPC5L ARPP21 ARRDC3 AS3MT ASAH2B ASB18 ASB2 ASGR2 ASH1L ASPNAT ASPSCR1 ASTL ASXL3 ATAD3A ATAD5 ATF5 ATG14 ATM ATMIN ATOSB ATP1A1 ATP1A3 ATP1B1 ATP2A1 ATP2A2 ATP2B1 ATP5F1C ATP5MGL ATP6AP1 ATP6V1B2 ATP6V1E1 ATP6V1G1 ATXN10 ATXN2 ATXN3 AURKA AZI2 B3GALNT1 B3GAT3 B3GLCT B3GNT2 B3GNT5 B4GALT1 BAG2 BAGE5 BANF2 BANK1 BAP1 BARHL2 BCAM BCAN BCAP31 BCAS1 BCCIP BCL10 BCL2A1 BCL9L BEND3 BEST1 BET1 BET1L BEX4 BIN2 BLMH BLOC1S3 BMF BMPR2 BNIP3 BOC BOLA1 BRF2 BRI3BP BRIP1 BRME1 BRPF3 BRWD3 BST2 BTBD10 BTBD8 BTG4 BTN1A1 BTN2A1 BTNL3 BUB1B C11orf24 C11orf42 C11orf58 C16orf78 C17orf58 C18orf54 C19orf84 C1GALT1C1 C1QL2 C1S C1orf105 C1orf141 C1orf232 C1orf54 C1orf56 C22orf23 C2CD4C C2CD4D C2orf78 C5orf24 C5orf52 C7 C7orf33 C8orf89 C9orf43 CA3 CA6 CABCOCO1 CABP1 CACNA1I CACNA2D1 CALCB CALM1 CAMLG CAMTA1 CAPN14 CAPN3 CAPS CAPZA3 CARD11 CARD9 CARNS1 CASP10 CASP2 CASP8AP2 CASZ1 CATSPERG CAV3 CAVIN4 CBL CBLB CBLN4 CBX4 CBX5 CC2D1A CC2D2A CCDC122 CCDC138 CCDC180 CCDC191 CCDC68 CCDC77 CCDC8 CCDC90B CCL13 CCL23 CCL24 CCL8 CCN2 CCNH CCNL2 CCP110 CCR7 CCSER2 CD200 CD248 CD27 CD300A CD58 CD59 CD5L CD69 CD72 CDC23 CDC26 CDC34 CDCA2 CDHR3 CDK19 CDK2 CDKN1B CDO1 CEACAM16 CEACAM5 CEBPD CECR2 CELF1 CEMIP2 CENPE CEP20 CEP295NL CEP76 CES1 CFAP157 CFAP206 CFAP298 CFAP299 CFAP53 CFAP61 CFAP74 CFAP95 CHAF1B CHCHD5 CHD8 CHD9 CHGB CHIT1 CHMP1B CHMP3 CHMP5 CHMP7 CHPF CHRM3 CHRNA1 CHRND CHRNG CHUK CILP CINP CKB CKM CKMT2 CLDN11 CLDN14 CLDN20 CLEC11A CLEC4E CLIC6 CLIP1 CLIP3 CLK1 CLOCK CLRN2 CLTA CLTC CLTRN CLUH CMYA5 CNGB3 CNIH1 CNN1 CNOT11 CNPY3 COA3 COA4 COASY COG2 COG7 COL1A1 COL2A1 COL6A3 COLEC10 COLEC12 COLGALT1 COMMD6 COMP COPA COQ10A COQ9 COX4I1 COX5A CPZ CRABP2 CRAT CREB3L1 CRHR2 CROT CRYGA CRYZL1 CSDE1 CSKMT CSMD1 CSRP3 CST5 CSTA CSTB CTBP2 CTC1 CTDP1 CTLA4 CTSC CTSH CTSW CYB561D1 CYC1 CYP27C1 CYP2W1 CYP8B1 CYTIP DACH1 DAPL1 DARS1 DCAF16 DCAF17 DCN DCPS DDI2 DDIAS DDR1 DDX39A DDX4 DEFB113 DEFB115 DEFB126 DEFB136 DEGS1 DELE1 DEPDC1B DEPP1 DES DGCR6L DHDH DHRS3 DHX38 DHX9 DIO2 DIS3L DLAT DLD DLX2 DMAC2L DMPK DMRTC1B DMXL1 DNA2 DNAAF4 DNAH5 DNAH7 DNAJA1 DNAJB14 DNAJC1 DNAJC11 DNAJC22 DNAJC3 DNAJC5B DNAJC6 DNM2 DNTT DNTTIP1 DOLPP1 DPP7 DPPA2 DRC8 DRD2 DRG1 DSG1 DSG3 DST DUSP1 DUSP15 DUSP26 DUSP5 DUX4 DUXB DYNC1I1 DYNLL1 DYNLT2 DYNLT2B DYNLT3 DYNLT5 DYRK1A DZANK1 EARS2 EBI3 ECHDC1 ECHS1 ECM2 ECPAS ECT2 EDC4 EDF1 EDN1 EEF1D EEPD1 EFHD2 EFNA5 EGFL7 EHMT1 EIF3G EIF3K EIF3L EIF3M EIF4A2 EIF4G1 EIF5A2 ELAC2 ELF2 ELFN2 ELN EMC10 EMC4 EMILIN2 EMP2 EMP3 ENO3 ENTPD3 ENTREP1 EP300 EPC1 EPC2 EPHB2 EPO EPRS1 EPS8 EPS8L2 EPSTI1 EPX EQTN ERAP1 ERBB3 ERBB4 ERBIN ERCC2 ERCC4 ERCC6L ERICH3 ERICH5 ERICH6 ERLIN2 ERMP1 ESRRG ETNPPL EVI2B EXO1 EXOC2 EXOC3 EXTL1 EYA3 FA2H FAAP24 FABP9 FADS3 FAHD1 FAM117B FAM171B FAM184A FAM193A FAM227B FAM240C FAM241A FAM24B FAM76B FAN1 FAP FASTKD4 FAU FBXL15 FBXL3 FBXO15 FBXO24 FBXO32 FBXO34 FBXO39 FBXO47 FBXW4 FCGBP FCHO2 FCRL3 FCRL4 FGD1 FGD3 FGF11 FGF13 FGF22 FGF7 FHL1 FIBIN FKBP4 FMOD FN3K FOXA1 FOXN3 FOXO1 FPGS FPGT FREM1 FRMD3 FRMPD1 FSD1 FSIP2 FSTL5 FUBP1 FUCA2 FXR2 FYTTD1 FZD9 G2E3 G6PC1 GAB2 GABBR1 GABRB2 GABRR1 GAD1 GAK GALNS GALNT18 GALNTL5 GAS2L1 GATA1 GBP5 GBP6 GCK GCM2 GCSH GDPD4 GET1 GFRAL GGA3 GGPS1 GGT7 GGTLC1 GIMAP1 GIMAP2 GIMAP8 GKN2 GLO1 GLYATL3 GMFB GNAZ GNPDA2 GNRHR GOLGA8F GOLIM4 GOLM2 GORASP2 GPAT4 GPATCH1 GPATCH11 GPC1 GPC4 GPI GPKOW GPN1 GPR135 GPR141 GPR158 GPR18 GPR19 GPR21 GPR32 GPR62 GPR87 GPRIN1 GRB2 GRIN1 GRIP2 GRK2 GRPEL2 GSAP GSTK1 GSTT2 GTF2A2 GTF2B GTF2E1 GTF2E2 GTF2IRD1 GTF3C1 GTF3C5 GUCY1A2 GYG1 GYPC GZF1 GZMK H2AC12 H2AC21 H2AP H2AZ1 H2BW1 HAO1 HARS1 HAS2 HAT1 HDAC7 HDAC9 HDDC2 HDHD2 HECTD3 HECTD4 HELQ HEMGN HEMK2 HERPUD1 HEXIM1 HEY2 HHEX HHIP HIC2 HINT1 HINT3 HIP1 HIPK1 HIPK4 HJURP HLA-DRB1 HLA-G HMGA1 HMGCS1 HMGN1 HMGXB4 HMX1 HNRNPAB HNRNPCL2 HOXB13 HOXC4 HOXD13 HPX HRCT1 HS3ST5 HS6ST1 HS6ST2 HSD17B3 HSF2 HSF5 HSPA5 HTR1F HTRA2 HTRA3 IAPP ICAM2 ICAM3 ID2 ID4 IDH3B IDI1 IER5 IFI16 IFI6 IFITM5 IFNB1 IFNE IFNGR1 IFT22 IFT25 IFT46 IFT57 IFT70A IGBP1 IGFALS IGFBP4 IL12A IL13RA1 IL17B IL3 IL31RA IL34 IL3RA IMP4 IMPACT INAVA INF2 INMT INPP5J INPPL1 INSC INSL6 INTS12 INTS4 INVS IP6K1 IP6K3 IPMK IPO5 IQCB1 IQCF3 IQCK IRS1 IRX2 ISL1 ISM1 ISX ITGA3 ITGAD ITGAL ITGB4 ITIH4 ITPR2 ITSN2 JAK3 JAKMIP2 JCHAIN JDP2 JPH1 JPT1 KANSL2 KATNA1 KATNIP KBTBD11 KCMF1 KCNE2 KCNE5 KCNH7 KCNJ11 KCNJ16 KCNMB4 KCNQ5 KCNRG KDM2B KDM3A KDM3B KDM4D KIAA2013 KIF18A KIF1B KIF21A KIF23 KIF25 KIF27 KIF5A KIR3DL1 KIRREL2 KIZ KLF17 KLHDC3 KLHL12 KLHL27 KLHL31 KLHL9 KLKB1 KNG1 KRABD2 KRABD4 KRCC1 KRT17 KRT19 KRT23 KRTAP17-1 KRTAP19-5 KRTAP2-4 KRTAP5-6 KTN1 KXD1 L2HGDH L3HYPDH LACTB2 LAMA1 LAMP1 LAMP2 LAPTM4A LARGE1 LARS1 LCE2D LCMT1 LCN9 LDB3 LETMD1 LGR5 LIMCH1 LIPN LIX1L LMAN1 LMCD1 LMNA LMNTD1 LMO7 LMTK3 LRCH1 LRCOL1 LRP1B LRP6 LRPAP1 LRRC27 LRRC28 LRRC39 LRRC3B LRRC61 LRRC7 LRRC8D LRRK1 LRRN1 LRTM2 LSM2 LSM7 LTB LTF LURAP1L LY6G6D LYAR LYPD1 LZTS3 MAB21L3 MADD MAGEF1 MAGEH1 MAMLD1 MAMSTR MANEA MAOB MAPK4 MAPKAPK2 MAPKAPK5 MAPT MARCHF7 MARK4 MARVELD1 MARVELD2 MAST3 MAST4 MAT2A MATK MAVS MAZ MB MC5R MCL1 MCM5 MCMDC2 MCTP2 MCU MCUB MDGA2 MED19 MED8 MEDAG MEF2D MEIKIN MEIS1 METTL1 METTL15 METTL18 METTL27 MEX3A MFAP5 MGST3 MIMS2 MINAR2 MIOS MISFA MITD1 MKLN1 MKNK2 MLANA MLH1 MMP10 MMP19 MMP7 MNDA MNS1 MOB3B MOCS3 MON1B MORN3 MPDU1 MPEG1 MPZL3 MRFAP1L1 MRI1 MRLN MRO MRPL11 MRPL22 MRPL32 MRPL39 MRPL49 MRPS27 MRTFA MS4A13 MSL2 MTA1 MTA2 MTA3 MTBP MTDH MTHFD2 MTIF3 MTMR1 MTMR4 MTNR1A MTX3 MUC12 MUC17 MUC5B MUC7 MUSTN1 MVB12A MXRA5 MYBPC1 MYBPH MYC MYF6 MYH3 MYH7B MYH8 MYL1 MYL11 MYL12B MYL3 MYL4 MYL5 MYL6B MYLIP MYLK MYNN MYO10 MYO1H MYOG MYOM3 MYORG MYOT MYOZ1 MYOZ3 MYT1L MZT2B NAP1L4 NARF NAT10 NBDY NCAPH NCK1 NCKAP5 NCOR1 NDUFA2 NDUFAF3 NDUFAF8 NDUFS5 NDUFS6 NDUFV1 NDUFV2 NEB NEDD4 NEFH NEGR1 NEK1 NEK3 NEK7 NEO1 NETO1 NEUROD1 NEXMIF NEXN NFATC4 NFE2L1 NFIA NFKBIA NFXL1 NHLRC2 NHSL1 NIPA1 NKRF NLRP12 NLRP6 NMNAT2 NMUR2 NNMT NOMO3 NOVA1 NPFF NPHS1 NPLOC4 NPNT NPPA NPRL3 NPY5R NQO2 NR1I2 NR2C2AP NR2F6 NR3C1 NRBP2 NRDC NRG1 NRG3 NRIP1 NRK NRN1 NSUN3 NT5C3B NT5E NTAQ1 NUB1 NUDT13 NUDT7 NUP54 NUP62CL NUP98 NXPH1 NXT2 OBSCN OCM ODAD2 OGT OLFM1 OLIG2 OLIG3 OLR1 OMG OR10A6 OR13C5 OR13C8 OR2AG1 OR2D3 OR4D6 OR4K1 OR5B21 OR5T3 OR7C2 OR8A1 OR8S1 OSBPL10 OSBPL9 OTX1 P2RY2 P4HA2 P4HB P4HTM PABPN1L PACSIN3 PADI6 PAF1 PAFAH1B2 PAGE2B PAGE5 PAIP1 PAK3 PALS1 PAPOLG PAPSS2 PAQR7 PARK7 PARP14 PASK PAX2 PBX3 PCARE PCBP4 PCDH1 PCLO PCNT PCYT2 PDAP1 PDCD4 PDCD6 PDCL2 PDE1A PDE1B PDE2A PDE4DIP PDE5A PDE6C PDE6D PDGFC PDGFRB PDHA2 PDHX PDIA6 PDLIM3 PDXP PDZD7 PEA15 PEPD PFDN6 PFKFB3 PFKFB4 PFKM PGAM2 PGAP2 PHF12 PHF14 PHF20L1 PHF8 PHLPP1 PIGN PIGY PILRA PILRB PIP PITPNB PIWIL1 PJVK PKD2 PKDREJ PKIA PKIG PKM PLAAT3 PLAAT4 PLAC8L1 PLAT PLCE1 PLCH2 PLEKHA8 PLEKHD1 PLEKHJ1 PLEKHM1 PLEKHM3 PLIN3 PLOD1 PLPP3 PLPP7 PLXND1 PNLIPRP3 PNMA6F PNP PNPLA2 POC1A POC5 POFUT1 POLE2 POLG POLR1B POLR1D POLR1G POLR2F POLR3A POLRMT POMK POMP POTEE POU5F1 POU6F1 PPA1 PPARG PPARGC1A PPAT PPFIA2 PPFIBP1 PPFIBP2 PPIB PPIL4 PPME1 PPP1CA PPP1CB PPP1CC PPP1R12B PPP1R14B PPP1R2 PPP1R21 PPP1R7 PPP1R9A PPP2CB PPP3R1 PPP4R3A PPP5C PPP6C PPP6R1 PRAG1 PRAMEF1 PRDM1 PRDM2 PRDM6 PRDX3 PREB PRELID2 PREPL PRKACA PRKAR1A PRKCA PRKCB PRKCD PRKCI PRKCQ PRMT5 PROS1 PRP4K PRPF38B PRPF39 PRR13 PRR23B PRR27 PRRC2C PRSS12 PRSS3 PRSS54 PRXL2A PSEN2 PSKH2 PSMB5 PSMD7 PSMG2 PTCD3 PTH PTK2B PTN PTPA PTPN22 PTPN6 PTPRA PTPRG PTPRT PTX3 PUM3 PUS3 PWP1 PXN PYM1 PYROXD1 PZP R3HDM1 R3HDM4 RAB11B RAB13 RAB2B RAB30 RAB4A RAB5A RAB7A RABAC1 RABGEF1 RABL6 RAD17 RAF1 RAP1A RAPH1 RARB RASGRF2 RASL11A RASL11B RBL1 RBM12B RBM34 RBM5 RBMY1J RBP4 RBSN RDH11 RDH12 RDH16 RERE RETREG3 RFPL1 RFX4 RGL3 RGR RGS16 RGS8 RGS9 RHAG RHBDD1 RHBDD2 RHD RHOA RHOBTB1 RHOF RICTOR RIOX2 RIPOR2 RMDN1 RMDN3 RMI1 RNASE11 RND1 RNF113A RNF115 RNF14 RNF149 RNF170 RNF19A RNF212B RNF216 RNF39 RNFT1 RNMT ROBO1 ROBO2 ROCK2 RPH3AL RPL18 RPL39 RPL5 RPL7 RPL7A RPL9 RPLP2 RPRD2 RPS16 RPS18 RPS27 RPS27L RPS6KB1 RPS6KL1 RPS8 RPS9 RSRP1 RTCA RTL1 RTL5 RTP4 RUNDC1 RXFP2 RYR1 S100A1 S100G S1PR5 SAFB2 SAGE1 SAMD3 SAMD8 SANBR SARNP SAV1 SCAF8 SCARA3 SCG2 SCGB3A2 SCML2 SCNN1A SCPEP1 SCRN2 SCX SDF4 SDHB SDR42E1 SEC23IP SEL1L SELENOO SEMA6C SENP1 SENP3 SENP6 SENP7 SEPTIN2 SERGEF SERINC1 SERPINA7 SETD1B SETX SFRP2 SFRP4 SGSM1 SH2D3C SH3BP1 SH3D19 SH3GL2 SH3GL3 SH3PXD2B SH3RF2 SH3RF3 SH3TC1 SHE SHISA5 SHMT2 SHROOM3 SIGLEC1 SIK1 SIRT2 SIX5 SKA1 SKP1 SLC11A2 SLC15A4 SLC17A5 SLC22A25 SLC22A6 SLC26A5 SLC28A1 SLC2A11 SLC2A7 SLC30A4 SLC35D1 SLC35E4 SLC36A4 SLC38A11 SLC39A6 SLC3A2 SLC41A3 SLC46A3 SLC6A11 SLC6A19 SLC6A9 SLC7A4 SLC9A2 SLC9A7 SLC9B1 SLCO6A1 SLFN12 SLIT3 SLITRK6 SLU7 SMAD7 SMAGP SMCHD1 SMDT1 SMG1 SMIM10L2B SMIM17 SMIM18 SMIM26 SMIM31 SMLR1 SMYD5 SNAP23 SNAPC2 SNCA SND1 SNF8 SNRPD2 SNRPD3 SNU13 SNX11 SNX18 SNX24 SNX27 SNX3 SNX4 SNX5 SOBP SORBS1 SORBS2 SOS1 SOWAHD SOX30 SOX7 SP110 SP7 SPACA5 SPAG1 SPAM1 SPANXA2 SPATA12 SPATA16 SPATA17 SPATA18 SPATA45 SPC25 SPEM2 SPEN SPIN3 SPIN4 SPINK8 SPINK9 SPMAP2L SPMIP4 SPMIP7 SPOP SPP2 SPPL3 SPRR2A SPRR3 SPRYD4 SPTB SQSTM1 SREBF1 SRL SRPK3 SRSF3 SRSF4 SSBP4 SST SSU72 SSX1 SSX3 STAC3 STAG2 STARD13 STAT3 STAT4 STAU1 STEAP4 STIM1 STK16 STMN3 STN1 STOML2 STX2 STX5 STX7 STX8 STXBP1 STXBP4 SUB1 SULF2 SULT1C3 SUMO4 SUPT5H SURF2 SUSD2 SVEP1 SVIL SYBU SYNC SYNDIG1 SYNDIG1L SYNJ1 SYNPO TACC2 TAOK3 TAS1R1 TAS2R10 TAS2R40 TASOR TASOR2 TATDN3 TBATA TBC1D1 TBC1D12 TBC1D22B TBC1D23 TBX1 TBX4 TBX5 TCEA3 TCF20 TCFL5 TCP11L2 TEAD4 TEDC1 TERF2IP TES TESC TESK2 TEX12 TFAP2D TFG TFIP11 TGFB1I1 TGFB2 TGFB3 THAP4 THOC2 THRA THTPA TICAM1 TIGD4 TIMCC TIMM17B TIMM21 TIMP1 TIPE3 TJP3 TLE2 TLE4 TLE6 TLR10 TLR6 TLX2 TM2D3 TM4SF19 TM6SF1 TM7SF3 TM9SF1 TMA16 TMCC2 TMED5 TMED6 TMEM100 TMEM11 TMEM117 TMEM140 TMEM182 TMEM184C TMEM185B TMEM186 TMEM268 TMEM37 TMEM50A TMEM70 TMOD1 TMTC1 TMTC3 TNC TNFAIP3 TNFAIP8 TNFRSF10B TNFRSF11B TNFRSF18 TNFRSF1B TNFRSF21 TNFRSF25 TNFSF4 TNFSF8 TNIK TNIP3 TNK2 TNN TNNC1 TNNI2 TNNT1 TNNT2 TNNT3 TNR TOMM34 TOMM40 TOP1 TOP3A TP53 TPI1 TPPP2 TPR TPRN TRAPPC12 TRH TRIB2 TRIM17 TRIM39 TRIM54 TRIM59 TRIM67 TRIP11 TRIP12 TRMO TRMT10A TRMT112 TRMT13 TRMT1L TRMT44 TRNP1 TRPA1 TRPC4 TRPC7 TRPM3 TSC22D1 TSEN15 TSGA13 TSLIG1 TSNAX TSPAN13 TSPAN17 TSPAN32 TSPAN33 TSPAN9 TSPOAP1 TSSC4 TSSK2 TSTD1 TSTD3P TTC33 TTC39A TTC39B TTC5 TTN TTYH1 TUBB2A TUBGCP4 TWSG1 TXLNG TXNDC11 TXNDC5 TYMS TYSND1 TYW1 TZMP1 UBAP1 UBE2A UBE2H UBE4B UBTD2 UBXN11 UCKL1 UCP3 UFD1 UGT2B11 ULBP1 UNC5CL UPB1 UPK1B UQCC4 UQCRB UQCRQ USO1 USP15 USP20 USP28 USP9X UTP18 UTP3 UTRN VASP VAT1L VAV1 VAV2 VAV3 VCX VDAC2 VDAC3 VIRMA VLDLR VN1R4 VN1R5 VRK2 VSTM2A VSTM2B VSTM4 VWA7 VWC2L VWCE VWDE WAS WASF3 WDR11 WDR31 WDR49 WDR5 WDR77 WFDC11 WLS WNT10B WNT3A WNT8A WWC1 WWC2 XIRP1 XKR9 XRCC2 XRCC5 YAE1 YES1 YOD1 YPEL4 YWHAH YWHAQ YY1 ZAR1 ZAR1L ZBBX ZBTB24 ZBTB35 ZC3H11A ZC3H13 ZC3H4 ZC3H7A ZCCHC3 ZDBF2 ZDHHC1 ZDHHC20 ZDHHC22 ZDHHC5 ZFP30 ZFP37 ZFP82 ZFR ZFYVE26 ZGPAT ZHX2 ZIM2 ZKSCAN5 ZMAT4 ZMYM3 ZNF106 ZNF114 ZNF12 ZNF121 ZNF134 ZNF14 ZNF182 ZNF195 ZNF202 ZNF212 ZNF217 ZNF23 ZNF254 ZNF280D ZNF281 ZNF284 ZNF318 ZNF32 ZNF367 ZNF37A ZNF385C ZNF416 ZNF425 ZNF426 ZNF442 ZNF45 ZNF462 ZNF48 ZNF484 ZNF485 ZNF548 ZNF569 ZNF571 ZNF574 ZNF597 ZNF654 ZNF678 ZNF764 ZNF766 ZNF837 ZNF841 ZNRF1 ZPLD1 ZSCAN26 ZSCAN31 ZSWIM2 ZSWIM9 ZWILCH

Column: 41556_2023_1271_MOESM10_ESM.xls-Up_hPSC_PAX7-Target_name
Genes (177): ABTB1 ADAMTS10 ADAMTS15 ADCYAP1R1 ALDH3B1 ANKMY2 ANKRD45 ANP32A AQP5 ATP8B2 CAPN5 CCDC85A CCNE2 CD44 CD82 CDKN1C CENPV CERCAM CIB1 CLCN5 CLEC2A CNR2 CNTN6 COL4A1 COL4A2 COLEC11 COLGALT2 CRACR2B CRYBB3 CRYBG1 CST3 CWC27 CXorf58 CYRIB DAG1 DDX43 DEFB128 DERL3 DHX16 DKKL1 DNAJC13 DTX4 DUSP16 EBP ELOVL1 FAAP20 FAM180A FAM193B FAM228A FBXO36 FCGR2B FGFR4 FGGY FLT1 FN1 GAS2 GHRH GLCCI1 GLT6D1 GNG10 GPR15 GPR39 GXYLT2 HEYL HMMR IFITM3 IKZF3 ITIH5 KCNA2 KDELR2 KRT81 LAIR1 LSP1 MAP2K6 MAPK11 MCEMP1 MCF2L2 MDP1 MEIOSIN MFSD1 MMUT MRPL35 MT1G MTREX MXD1 MYB NAF1 NELFB NGEF NKD2 NOTCH3 NRIP3 OLFML2A OR10H1 OR2AJ1 OR5T1 OR6C74 OR9I1 OTOS PALD1 PARM1 PAX7 PGM1 PGPEP1L PIANP PLAGL1 PNPLA3 PPP1R14D PSRC1 PTCD2 PTPRQ RAET1G REEP1 RGS19 RHEBL1 RNASEH2C RNF183 RO60 RPAP1 RRBP1 RSPH14 SAXO6 SCARB1 SHARPIN SIDT2 SIGLEC15 SLC22A23 SLC22A5 SLC25A19 SLC6A7 SLC75A1 SLC8A2 SNRPB SPARCL1 SPATS2L SPEF2 SPIRE1 SPMIP9 SPRN SRSF2 SRXN1 STK38L STRIP2 SYTL2 TAMALIN TBC1D25 TBP TECPR2 TEX10 THEMIS TKTL1 TLE3 TMED3 TMEM121B TMEM165 TMEM18 TRAPPC10 TRAPPC2L TRERF1 TRIM46 TUBG1 TXNRD2 VASH2 VIP VIPR1 WASHC2A WFDC8 ZFY ZNF2 ZNF253 ZNF384 ZNF467 ZNF541 ZNF550 ZNF559 ZNF689 ZNF891
